Paper: PMC7417514
Source: Rummagene, which extracts columns of genes from supplementary tables. Genes are given as human symbols even where the study used another organism, and not in the table's order.

Column: Table_2.XLSX-Glycolisis-Table_S2_List_of_genes_included_in_Glycolisis_and_Angiogenesis_signaling_pathway_MSigDB_Genes_CLDN3_CLDN9_APP_and_COL3A1_are_underlined_in_yellow
Caption: suggesting a possible role of claudins in the vascularity process of hematogeneous recurrent patients (**Table S2**)  Click here for additional data file
Genes (200): CXCR4, SDHC, GCLC, ANKZF1, PFKFB1, CYB5A, EXT2, EFNA3, DLD, CAPN5, PPFIA4, EGLN3, KIF2A, PMM2, COL5A1, PLOD1, AURKA, STC2, IRS2, EGFR, LHX9, AGL, PGLS, NOL3, PSMC4, XYLT2, SLC37A4, B3GAT1, QSOX1, TGFA, CHST2, ZNF292, FKBP4, ME2, CDK1, PKP2, CACNA1H, MERTK, PKM, ALDOB, AK4, EXT1, KDELR3, CHST4, HK2, P4HA2, MXI1, GFPT1, FBP2, LDHC, NANP, BIK, LDHA, SLC25A13, PDK3, ARTN, B4GALT2, MED24, LHPP, PLOD2, RARS1, PAXIP1, ENO1, MDH1, PYGL, PGAM1, TFF3, CLN6, GMPPA, TXN, RRAGD, CITED2, SOD1, PPP2CB, DCN, SAP30, ME1, B4GALT7, ELF3, CHST6, VEGFA, GYS2, ERO1A, SDC3, AGRN, FUT8, RPE, GFUS, ANG, HMMR, NDUFV3, GALE, GMPPB, PHKA2, TPBG, UGP2, GALK1, CLDN3, CTH, CHST12, ABCB6, DSC2, HSPA5, ECD, CHPF2, IDH1, MPI, GYS1, ADORA2B, VCAN, PGK1, TPI1, SRD5A3, MIF, ALDH9A1, GPC4, VLDLR, B4GALT1, GAL3ST1, B4GALT4, ARPP19, TPST1, HOMER1, GOT2, ISG20, PPIA, AKR1A1, TGFBI, MIOX, HS6ST2, CASP6, CENPA, POLR3K, IER3, GLCE, PFKP, HS2ST1, RBCK1, DDIT4, SPAG4, PAM, B3GAT3, NSDHL, IDUA, STMN1, DEPDC1, PRPS1, P4HA1, NT5E, GALK2, FAM162A, SDC2, BPNT1, PC, TKTL1, GPC1, GAPDHS, G6PD, CHST1, MET, IL13RA1, SLC25A10, ANGPTL4, HDLBP, KIF20A, GPR87, GPC3, SLC35A3, SLC16A3, B3GALT6, B3GNT3, COPB2, ALDH7A1, ALG1, ENO2, GUSB, MDH2, GNPDA1, GLRX, AK3, CHPF, HAX1, LCT, SDC1, NASP, COG2, PGM2, PGAM2, SOX9, NDST3, GNE, ALDOA, CLDN9, DPYSL4, CD44, STC1, TALDO1, GOT1, PYGB, IGFBP3

Column: Table_2.XLSX-Angiogenesis-Gene_Symbol
Caption: suggesting a possible role of claudins in the vascularity process of hematogeneous recurrent patients (**Table S2**)  Click here for additional data file
Genes (36): APOH, THBD, POSTN, FSTL1, PDGFA, LUM, VEGFA, PRG2, MSX1, SLCO2A1, PTK2, LPL, TNFRSF21, LRPAP1, OLR1, KCNJ8, ITGAV, STC1, VCAN, VAV2, COL5A2, VTN, NRP1, CXCL6, PGLYRP1, JAG2, PF4, FGFR1, APP, JAG1, S100A4, TIMP1, SERPINA5, COL3A1, SPP1, CCND2
